Gene lists read by software from the paper's tables and supplementary files (Rummagene). Names were converted to human gene symbols, whatever the organism studied; row order is not kept.

Genes (20): ANLN, BIRC5, CCND1, CCNE1, CENPF, CEP55, ESR1, EXO1, GATA3, KRT5, MAPT, MKI67, MLPH, MMP11, MYBL2, PGR, RRM2, SLC39A6, UBE2C, UBE2T
Column: 13058_2025_1963_MOESM1_ESM.pdf-0-Symbol; 13058_2025_1963_MOESM1_ESM.pdf-0-Ensembl_ID

Genes (15): AGR2, ASPM, CYP2B6, ELOVL2, GFRA1, GPR21, MAFB, MKI67, MMP7, NECTIN2, PDZK1, PGR, SCAMP5, TMEM26, TOP2A
Column: 13058_2025_1963_MOESM1_ESM.pdf-1-Symbol

Genes (17): AGR2, ASPM, DUSP1, ELOVL2, FOS, FOSB, GFRA1, GPR21, MAFB, MKI67, MMP7, NECTIN2, PDZK1, PGR, SCAMP5, TMEM26, TOP2A
Column: 13058_2025_1963_MOESM1_ESM.pdf-1-Ensembl_ID

Genes (20): BAG1, BCL2, BIRC5, CDH3, CENPF, ERBB2, ESR1, GATA3, GPR160, GRB7, IL6ST, LAX1, MAPT, MLPH, MMP11, NAT1, PGR, SLC39A6, TBX3, TP53
Column: 13058_2025_1963_MOESM1_ESM.pdf-3-Symbol; 13058_2025_1963_MOESM1_ESM.pdf-3-Ensembl_ID

Genes (17): BMPR1B, CFAP44, CXCL9, DYNC2H1, GLI3, INPP5J, LLGL2, LONRF2, NOVA1, NPY1R, NRIP3, PER3, SCUBE2, SLC7A8, STC2, TMEM26, UNC5C
Column: 13058_2025_1963_MOESM1_ESM.pdf-4-Symbol; 13058_2025_1963_MOESM1_ESM.pdf-4-Ensembl_ID

Genes (75): AGTR2, ANLN, ATR, BAG1, BCL2, BIRC5, BLVRA, CBFB, CCNB1, CCND1, CCNE1, CDC20, CDC6, CDH1, CDH3, CDK4, CDK6, CDKN1B, CENPF, CEP55, CXXC5, EGFR, ERBB2, ESR1, EXO1, FGFR1, FGFR4, FOXA1, FOXC1, GATA3, GPR160, GRB7, HOXB13, HPRT1, IL6, IL6ST, KIF2C, KMT2C, KRT14, KRT17, KRT5, LAX1, LDLRAP1, MAP3K1, MAPT, MDM2, MELK, MIA, MKI67, MLPH, MMP11, MYBL2, MYC, MYH9, NAT1, NDC80, NUF2, ORC6, PGR, PHGDH, PIK3CA, PTTG1, RB1, RRM2, RUNX1, SF3B1, SFRP1, SLC39A6, STMN2, TBX3, TMEM45B, TP53, TYMS, UBE2C, UBE2T
Column: 13058_2025_1963_MOESM2_ESM.xlsx-Supp_Table_S2_Candidate_Genes-ACTR3B

Paper: PMC11843815
